Source: Rummagene, which extracts columns of genes from supplementary tables. Genes are given as human symbols even where the study used another organism, and not in the table's order.

Genes (9): AR, BRD4, CHD4, ERG, POLR2A, POU2F1, RELA, SRC, TRIM28
Column: ijbsv22p8054s1.pdf-4-Factor

Paper: PMC13618222
